Paper: PMC9844233
Source: Rummagene, which extracts columns of genes from supplementary tables. Genes are given as human symbols even where the study used another organism, and not in the table's order.

Column: OMCL2023-3782230.nxml--Gene_symbol
Caption: Protein Data Bank database (https://www.pdbus.org/). The PDB IDs for nineteen DEPs are listed in **Table 3**  The PDB IDs for nineteen DEPsERO1ACOX7A2ALDH1L1STEAP3PYCR2SDHACYP51A1UQCR10NDUFS7—
Genes (10): APEX1, P4HA1, RRM2, NQO1, PTGS1, NDUFB6, SDHB, GCDH, MTRR, DHRS1

Column: OMCL2023-3782230.nxml--Gene_symbol_1
Caption: Protein Data Bank database (https://www.pdbus.org/). The PDB IDs for nineteen DEPs are listed in **Table 3**  The PDB IDs for nineteen DEPsERO1ACOX7A2ALDH1L1STEAP3PYCR2SDHACYP51A1UQCR10NDUFS7—
Genes (9): SDHA, PYCR2, NDUFS7, ALDH1L1, UQCR10, CYP51A1, COX7A2, STEAP3, ERO1A
